Paper: PMC5031769
Source: Rummagene, which extracts columns of genes from supplementary tables. Genes are given as human symbols even where the study used another organism, and not in the table's order.

Column: fphys-07-00421.nxml--Gene_receptor
Caption: One control participant did not provide blood samples (CON: N = **1**)  Means (±SD), t-test, effect size and MANOVA results for baseline ddCT values for mRNAs relative to the reference gene, and post-exercise expression fold change values relative to baseline, from patients with CFS (N = 10) and control participants (N = 11)Metabolite-detectingASIC3P2RX4P2RX5P2RX7TRPV1Adrenergicβ-1β-2ImmuneC4a/C4bFCN1IFN-γIL-6IL-10IL-1βLTAPRF1TLR-4NeurotransmissionCOMTMAOASLC6A4
Genes (14): ASIC3 COMT FCN1 IL10 IL6 LTA MAOA P2RX4 P2RX5 P2RX7 PRF1 SLC6A4 TLR4 TRPV1
